Gene lists read by software from the paper's tables and supplementary files (Rummagene). Names were converted to human gene symbols, whatever the organism studied; row order is not kept.

Genes (9): PECAM1, ITGB1, CD44, LPL, TFRC, AFP, NT5E, ALB, GAPDH
Column: etm-16-03-2399.nxml--Gene
Caption: The template complementary DNA was amplified by PCR using the gene-specific primers listed in **Table I**  Sequences of primers used for polymerase chain reactionCD29CD31CD44CD71CD73GAPDHPPAR-γLPLCollagen IOsteopontinALBAFP

Paper: PMC6122567
